Paper: PMC9094425
Source: Rummagene, which extracts columns of genes from supplementary tables. Genes are given as human symbols even where the study used another organism, and not in the table's order.

Column: Table_2.xlsx-S2-Unnamed_1
Caption: infusion. Patient characteristics and outcomes were collected retrospectively. The raw data are shown in **Table S1**  Click here for additional data file
Genes (57): B2M, BCL10, BCL2, BCL6, BRAF, BTG2, CARD11, CCND3, CD58, CD70, CD79A, CD79B, CDKN2A, CREBBP, DDX3X, DTX1, DUSP2, EP300, ETV6, EZH2, FAS, FBXW7, GNA13, ID3, IGLL5, IKZF1, IRF4, KLF2, KLHL6, KMT2D, KRAS, MAP2K1, MED12, MEF2B, MYC, MYD88, NFKBIE, NOTCH1, NOTCH2, NRAS, PIM1, PLCG1, POU2AF1, POU2F2, PRDM1, RHOA, RRAGC, SGK1, SOCS1, STAT3, STAT6, TCF3, TET2, TNFAIP3, TNFRSF14, TP53, XPO1

Column: Table_2.xlsx-S3-Unnamed_1
Caption: infusion. Patient characteristics and outcomes were collected retrospectively. The raw data are shown in **Table S1**  Click here for additional data file
Genes (120): BCL10, BCL2, BCL6, CARD11, CCR2, CCR5, CCR7, CCR9, CD19, CD22, CD27, CD28, CD3D, CD3E, CD3G, CD40LG, CD70, CD80, CD86, CDKN1A, CDKN1B, CPT1A, CSF2RA, CSF2RB, CSF3R, CTLA4, CX3CL1, CX3CR1, CXCL16, CXCL17, CXCR1, CXCR2, CXCR5, ENTPD1, ENTPD2, EPO, ERAP2, FAS, FASLG, FOXO1, GHR, GZMA, GZMB, GZMH, GZMK, GZMM, HAVCR2, ICOSLG, IFNAR1, IFNAR2, IFNG, IFNGR1, IFNGR2, IL10, IL10RA, IL10RB, IL11RA, IL12A, IL12RB1, IL12RB2, IL16, IL17F, IL2, IL21, IL23A, IL23R, IL2RA, IL2RB, IL2RG, IL3RA, IL4R, IL6, IL6R, IL7, IL7R, IL9, IL9R, JAK1, JAK2, JAK3, KLRC1, KLRG1, KLRK1, LAG3, LAT, LCK, LYST, MALT1, MS4A1, MYC, NFAT5, NOTCH1, NOTCH2, PDCD1, PLCG1, PLCG2, PRF1, PTPN6, RASGRP1, RNASEL, SLC27A3, SOCS2, SOCS5, SP100, STAT1, STAT2, STAT4, STAT5A, STAT5B, STAT6, TIGIT, TMIGD2, TNFRSF18, TNFRSF4, TNFRSF9, TNFSF13B, TNFSF9, TYK2, UNC13D, ZAP70

Column: Table_2.xlsx-S4-Unnamed_1
Caption: infusion. Patient characteristics and outcomes were collected retrospectively. The raw data are shown in **Table S1**  Click here for additional data file
Genes (390): ACD, ACP5, ACTB, ADA, ADA2, ADAM17, ADAR, AICDA, AIRE, AK2, ALPI, AP1S3, AP3B1, AP3D1, APOL1, ARHGEF1, ARPC1B, ATM, ATP6AP1, B2M, BACH2, BCL10, BCL11B, BLM, BLNK, BRCA1, BRCA2, BRIP1, BTK, C1QA, C1QB, C1QC, C1R, C1S, C2, C3, C4A, C4B, C5, C6, C7, C8A, C8B, C8G, C9, CARD11, CARD14, CARD9, CARMIL2, CASP10, CASP8, CCBE1, CD19, CD247, CD27, CD3D, CD3E, CD3G, CD40, CD40LG, CD46, CD55, CD59, CD70, CD79A, CD79B, CD81, CD8A, CDCA7, CEBPE, CFB, CFD, CFH, CFHR1, CFHR2, CFHR3, CFHR4, CFHR5, CFI, CFP, CFTR, CHD7, CIB1, CIITA, CLCN7, CLPB, COPA, CORO1A, CR2, CSF2RA, CSF3R, CTC1, CTLA4, CTPS1, CTSC, CXCR4, CYBA, CYBB, CYBC1, DBR1, DCLRE1C, DEF6, DKC1, DNAJC21, DNASE1L3, DNASE2, DNMT3B, DOCK2, DOCK8, EFL1, ELANE, EPG5, ERBIN, ERCC4, ERCC6L2, EXTL3, FAAP24, FADD, FANCA, FANCB, FANCC, FANCD2, FANCE, FANCF, FANCG, FANCI, FANCL, FANCM, FAS, FASLG, FAT4, FCGR3A, FCHO1, FCN3, FERMT1, FERMT3, FOXN1, FOXP3, FPR1, G6PC3, G6PD, GATA2, GFI1, GINS1, HAVCR2, HAX1, HELLS, HYOU1, ICOS, ICOSLG, IFIH1, IFNAR1, IFNAR2, IFNGR1, IFNGR2, IGLL1, IKBKB, IKBKG, IKZF1, IL10, IL10RA, IL10RB, IL12B, IL12RB1, IL12RB2, IL17F, IL17RA, IL17RC, IL18BP, IL1RN, IL21, IL21R, IL23R, IL2RA, IL2RB, IL2RG, IL36RN, IL6R, IL6ST, IL7R, INO80, IRAK1, IRAK4, IRF2BP2, IRF3, IRF4, IRF7, IRF8, IRF9, ISG15, ITCH, ITGB2, ITK, JAGN1, JAK1, JAK3, KDM6A, KMT2A, KMT2D, LAMTOR2, LAT, LCK, LIG1, LIG4, LPIN2, LRBA, LYST, MAD2L2, MAGT1, MALT1, MASP2, MCM4, MEFV, MOGS, MRTFA, MSH6, MSN, MTHFD1, MVK, MYD88, MYSM1, NBAS, NCF1, NCF2, NCF4, NCOR2, NCSTN, NFAT5, NFE2L2, NFKB1, NFKB2, NFKBIA, NHEJ1, NHP2, NLRC4, NLRP1, NLRP12, NLRP3, NOD2, NOP10, NSMCE3, OAS1, ORAI1, OSTM1, OTULIN, PALB2, PARN, PEPD, PGM3, PIK3CD, PIK3R1, PLCG2, PLEKHM1, PMS2, PNP, POLA1, POLD1, POLD2, POLE, POLE2, POLR3A, POLR3C, POLR3F, PRF1, PRKCD, PRKDC, PSENEN, PSMG2, PSTPIP1, PTEN, PTPRC, RAB27A, RAC2, RAD51, RAD51C, RAG1, RAG2, RANBP2, RASGRP1, RBCK1, REL, RELA, RELB, RFWD3, RFX5, RFXANK, RFXAP, RHOH, RIPK1, RNASEH2A, RNASEH2B, RNASEH2C, RNF168, RNF31, RORC, RPSA, RTEL1, SAMD9, SAMD9L, SAMHD1, SBDS, SEC61A1, SEMA3E, SERPING1, SH2D1A, SH3BP2, SH3KBP1, SKIC2, SKIC3, SLC29A3, SLC35C1, SLC37A4, SLC39A7, SLC46A1, SLC7A7, SLX4, SMARCAL1, SMARCD2, SNX10, SP110, SPINK5, SPPL2A, SRP54, SRP72, STAT1, STAT2, STAT3, STAT5B, STIM1, STING1, STK4, STN1, STX11, STXBP2, TAP1, TAP2, TAPBP, TBK1, TBX1, TCF3, TCIRG1, TCN2, TERT, TFRC, TGFB1, TGFBR1, TGFBR2, THBD, TICAM1, TINF2, TIRAP, TLR3, TMC6, TMC8, TNFAIP3, TNFRSF11A, TNFRSF13B, TNFRSF13C, TNFRSF1A, TNFRSF4, TNFRSF9, TNFSF11, TNFSF12, TOP2B, TP53, TPP2, TRAF3, TRAF3IP2, TREX1, TRIM22, TRNT1, TTC7A, TYK2, UBE2T, UNC13D, UNC93B1, UNG, USB1, USP18, VPS13B, VPS45, WAS, WDR1, WIPF1, WRAP53, XIAP, XRCC2, ZAP70, ZBTB24, ZNF341

Column: Table_2.xlsx-S5-Unnamed_6
Caption: infusion. Patient characteristics and outcomes were collected retrospectively. The raw data are shown in **Table S1**  Click here for additional data file
Genes (47): B2M, BCL2, BCL6, BRAF, BTG2, CARD11, CCND3, CD58, CD70, CD79A, CD79B, CDKN2A, CREBBP, DDX3X, DTX1, DUSP2, EP300, ETV6, EZH2, FAS, GNA13, IGLL5, IKZF1, IRF4, KLF2, KLHL6, KMT2D, KRAS, MEF2B, MYC, MYD88, NFKBIE, NOTCH1, NOTCH2, PIM1, PLCG1, POU2F2, PRDM1, RHOA, RRAGC, SGK1, SOCS1, STAT3, STAT6, TNFAIP3, TNFRSF14, TP53

Column: Table_2.xlsx-S6-Unnamed_6
Caption: infusion. Patient characteristics and outcomes were collected retrospectively. The raw data are shown in **Table S1**  Click here for additional data file
Genes (82): BCL10, BCL6, CARD11, CCR2, CCR5, CCR7, CCR9, CD19, CD28, CD3D, CD70, CDKN1A, CDKN1B, CPT1A, CSF2RB, CSF3R, CX3CL1, CX3CR1, CXCL16, CXCL17, CXCR1, CXCR2, CXCR5, ENTPD1, ENTPD2, EPO, ERAP2, FAS, FASLG, FOXO1, GZMB, GZMH, GZMK, HAVCR2, ICOSLG, IFNAR2, IFNGR1, IL10, IL10RA, IL11RA, IL12A, IL12RB1, IL12RB2, IL16, IL17F, IL2RA, IL2RB, IL2RG, IL6, IL7R, IL9, JAK2, JAK3, KLRC1, LAG3, LAT, LYST, MALT1, NFAT5, NOTCH1, NOTCH2, PDCD1, PLCG1, PLCG2, PRF1, RASGRP1, RNASEL, SLC27A3, SP100, STAT4, STAT5A, STAT5B, STAT6, TIGIT, TMIGD2, TNFRSF18, TNFRSF4, TNFRSF9, TNFSF13B, TNFSF9, TYK2, UNC13D
